Gene lists read by software from the paper's tables and supplementary files (Rummagene). Names were converted to human gene symbols, whatever the organism studied; row order is not kept.

Genes (99): ACSF2, ALOX5, ALOX5AP, ANGPT1, ARHGAP24, ATP1B1, BAHD1, BASP1, BMP1, BMS1, BZW2, CAMP, CAPN3, CCDC6, CD34, CDA, CDK6, CEACAM1, CEACAM21, CEACAM3, CEBPE, CEL, CHI3L1, CHIT1, CKAP4, COL17A1, CRISP2, CRISP3, CTDSPL, CYBB, DEPTOR, DUSP14, DUSP3, ECM1, EEF2, EIF3H, ERCC1, FLT3, FPR1, GLRX, GLUD1, HHAT, HOXA10, HOXA4, HOXA6, HOXA7, HOXB3, HOXB5, HOXB6, IL18RAP, IVNS1ABP, KDM7A, KDSR, KIF21B, KLF5, LBH, LCN2, LYRM4, MAPK12, MEIS1, MMP25, MMP9, NR1H3, NRXN2, NTHL1, OBSL1, OLFM4, OLR1, ORM1, ORM2, PADI4, PDE6G, PECR, PFKP, PGLYRP1, PLBD1, PLEKHA5, PLXND1, POLR1F, RAB4A, RETN, RPL22, S100A12, SCARB1, SOCS7, SPC25, STBD1, SYNE1, TACSTD2, TCN1, TFF3, TFPI, TSPAN3, TTPAL, TUBA4A, UGCG, USE1, WT1, ZNF195
Column: oncotarget-07-6609-s002.xls-genes-Unnamed_4
Caption: and decreasing genes formed the basis of a progression gene signature (50–50 gene list) (**Supplementary Table 1**)

Paper: PMC4872736
